Paper: PMC11232191
Source: Rummagene, which extracts columns of genes from supplementary tables. Genes are given as human symbols even where the study used another organism, and not in the table's order.

Column: 12864_2024_Article_10544.nxml-Table_3-gene
Genes (5): GAPDH ROMO1 SLC26A7 SLC2A12 WNT5A
